Source: Rummagene, which extracts columns of genes from supplementary tables. Genes are given as human symbols even where the study used another organism, and not in the table's order.

Genes (11): AHNAK, API5, BSN, C12orf42, CASQ2, FBXL7, JAZF1, NKD1, TAF9, TUFT1, TXLNG
Column: v1.xml-Table_3-Gene_name

Paper: PMC13691113
